Paper: PMC5541256
Gene lists read by software from the paper's tables and supplementary files (Rummagene). Names were converted to human gene symbols, whatever the organism studied; row order is not kept.

Column: v1.xml-Table_1-Gene_ID
Genes (17): RETNLB LYZ ALB SYCN MMP10 SST MMP7 NOS1 CA3 SLC30A2 CLCA4 STMN3 ZCCHC12 CHRNA3 WIF1 ALOX15 CXCL6

Column: v1.xml-Table_3-Gene_ID
Genes (19): GPC3 PSCA MFAP4 FABP2 TMIGD1 MZB1 KRT1 ARSA JCHAIN ACTA1 HSPA1B ANGPT4 B3GNT6 ALB FMOD HSPA1A DES AFM IGFBP2

Column: v1.xml-Table_4-Gene_ID
Genes (20): KRT84 ISL1 HOXD10 HOXD12 LTF KRT5 ATP12A PSCA TRPV6 SHH IDO1 GABRA4 GBP2 ARSA HOXD13 LIX1 SLFN12L KLK15 BTNL2 CNTN3
